Paper: PMC7225330
Gene lists read by software from the paper's tables and supplementary files (Rummagene). Names were converted to human gene symbols, whatever the organism studied; row order is not kept.

Column: fncel-14-00115.nxml--Genes
Caption: that govern fundamental pathways of microtubule organization, cell proliferation, polarity, migration and cell signaling (**Table 1**)  Genes frequently mutated in primary microcephaly that plays roles in cell cycle regulation, centrosome/cilium formation, spindle orientation, microtubule organization and impaired DNA damageMCPH1ASPMWDR62CDK5RAP2CENPJ/CPAPSAS6STILCEP152CEP63NDE1PCNTRTTNKIF5CKIF2AKIF11KIF14TUBA1ATUBG1TUBB2BCEP135CDK6CITNineinNBS1ATRXLF/CernunosXRCC2XRCC4Ligase IV deficiencyXPA-XPGERCC6, ERCC8TTDADNAPK
Genes (26): STIL, RTTN, PRKDC, CEP152, NDE1, TUBA1A, KIF14, XRCC4, GTF2H5, KIF5C, MCPH1, KIF2A, CDK6, PCNT, WDR62, SASS6, CDK5RAP2, ASPM, TUBB2B, CEP63, XRCC2, TUBG1, CIT, CEP135, ATR, KIF11
